Paper: PMC10315498
Gene lists read by software from the paper's tables and supplementary files (Rummagene). Names were converted to human gene symbols, whatever the organism studied; row order is not kept.

Column: DataSheet_1.pdf-0-Cytokine
Caption: For flow cytometry, FcR Blocking Reagent (Miltenyi Biotec) and antibodies found in **Supplementary Table 2**  Click here for additional data file
Genes (25): IL5, IL16, CXCL8, IL31, IL22, CCL26, IL6, CCL11, CCL3, IL13, IL10, VEGFA, CCL17, IL2, IL7, IL17A, CCL20, CCL13, CXCL10, IL15, IL27, IL21, CCL22, CCL2, CCL4

Column: DataSheet_1.pdf-1-Antibody
Caption: For flow cytometry, FcR Blocking Reagent (Miltenyi Biotec) and antibodies found in **Supplementary Table 2**  Click here for additional data file
Genes (7): SIGLEC1, IL15, MRC1, CD163, CD274, CD80, CD14

Column: DataSheet_1.pdf-2-Gene
Caption: For flow cytometry, FcR Blocking Reagent (Miltenyi Biotec) and antibodies found in **Supplementary Table 2**  Click here for additional data file
Genes (14): SIGLEC1, PTGES2, GAPDH, TNFSF4, YWHAZ, IFNB1, ARG1, VSIR, CXCL10, IDO1, IL10, SDHA, STING1, HLA-G
